Paper: PMC5714887
Source: Rummagene, which extracts columns of genes from supplementary tables. Genes are given as human symbols even where the study used another organism, and not in the table's order.

Column: Table1.XLSX-ORs-tracking_id
Caption: OR expression profile of primary RPE cells from three different healthy donors (Supplementary Table **S1**)  Click here for additional data file
Genes (368): OR51B5, OR3A3, OR13G1, OR1A2, OR5I1, OR6C3, OR6C65, OR10Z1, OR7G1, OR10C1, OR5H15, OR2M3, OR5D14, OR1F1, OR1D2, OR2A1, OR10P1, OR2J2, OR2D3, OR13A1, OR52E8, OR2M4, OR4C11, OR13C3, OR2C1, OR10T2, OR6C4, OR2D2, OR8D4, OR5M10, OR2T34, OR5T2, OR5D16, OR1L1, OR8D1, OR8D2, OR2T1, OR52B6, OR5D18, OR11H6, OR7D4, OR10J5, OR7C2, OR4D6, OR5W2, OR13C5, OR7A17, OR7C1, OR6Q1, OR56A5, OR2L13, OR2AG1, OR10G7, OR5M3, OR2M2, OR6V1, OR2A14, OR10A5, OR9K2, OR2B3, OR2B6, OR10AG1, OR1E2, OR6N1, OR2G3, OR6B3, OR10X1, OR10H3, OR10S1, OR4F21, OR8U3, OR2W1, OR4C6, OR2F1, OR3A2, OR2T27, OR1K1, OR4M2, OR56A4, OR10Q1, OR4A47, OR2L3, OR10J1, OR11L1, OR5M1, OR6C68, OR2A12, OR4C45, OR14I1, OR4N5, OR14C36, OR51B4, OR1A1, OR4F17, OR7A5, OR5B17, OR7A10, OR2T8, OR5H6, OR4C13, OR5K1, OR8G5, OR6C74, OR56A1, OR5B12, OR51G1, OR2A5, OR51M1, OR4C15, OR7G2, OR2L8, OR2L2, OR4D5, OR2AK2, OR8U1, OR4Q3, OR1J4, OR52N1, OR9I1, OR51F1, OR8K5, OR5T3, OR1S1, OR5T1, OR51D1, OR1E1, OR6T1, OR2T2, OR5L2, OR2Y1, OR8S1, OR1L3, OR4A16, OR52A5, OR52B4, OR4D10, OR2T35, OR8B8, OR6C2, OR5AP2, OR2H1, OR51B6, OR6B2, OR51L1, OR1J1, OR51V1, OR4K15, OR10G3, OR7G3, OR10G2, OR6K6, OR5M8, OR4L1, OR9A4, OR8H3, OR5J2, OR4F29, OR2S2, OR4K17, OR8B4, OR6A2, OR2A25, OR5L1, OR4C12, OR52M1, OR51I2, OR5AR1, OR6S1, OR10G4, OR5K3, OR52K2, OR8J1, OR11H4, OR2T12, OR5C1, OR5F1, OR5B2, OR4B1, OR9G4, OR4N2, OR5AU1, OR6C6, OR52R1, OR5H1, OR5B21, OR5A1, OR5P2, OR52I2, OR1C1, OR4D11, OR6C75, OR1L8, OR2W3, OR4C16, OR2T11, OR2H2, OR11H2, OR4K14, OR6M1, OR1D4, OR51T1, OR4A15, OR8K3, OR1N2, OR10G9, OR51E1, OR6F1, OR4F6, OR4N4, OR6K3, OR5AN1, OR13J1, OR7E24, OR52K1, OR2T6, OR10H4, OR2A4, OR6K2, OR2T33, OR5P3, OR13D1, OR1I1, OR1G1, OR8H2, OR6C1, OR10H2, OR2M7, OR5M11, OR51I1, OR4F15, OR2T3, OR52L1, OR8B3, OR4D9, OR2V2, OR2C3, OR4K5, OR10A4, OR5K2, OR10A2, OR7D2, OR4D1, OR1J2, OR4C46, OR5H14, OR56B4, OR10AD1, OR52J3, OR1M1, OR5M9, OR2F2, OR10K2, OR9Q1, OR4F5, OR1D5, OR1N1, OR10V1, OR9Q2, OR52E6, OR52N5, OR5V1, OR8K1, OR8J3, OR13C2, OR13C8, OR6X1, OR13C9, OR2A2, OR4M1, OR5H2, OR8U8, OR2B11, OR51B2, OR13C4, OR14A16, OR11G2, OR4C3, OR1B1, OR2A7, OR4K2, OR10W1, OR5AS1, OR2T29, OR52E2, OR51E2, OR51Q1, OR52N4, OR1L4, OR5K4, OR6P1, OR51F2, OR4P4, OR8G1, OR8B2, OR1L6, OR13H1, OR2AT4, OR10K1, OR6B1, OR1Q1, OR52I1, OR52W1, OR52N2, OR4E2, OR3A1, OR8B12, OR51A7, OR2T5, OR4K13, OR9G1, OR2T4, OR2K2, OR6C70, OR2T10, OR8I2, OR2G6, OR2G2, OR8A1, OR1S2, OR2AG2, OR52B2, OR4F16, OR4S2, OR5B3, OR52D1, OR2B2, OR6C76, OR13F1, OR10H1, OR52A1, OR11A1, OR4A5, OR2J3, OR56A3, OR10H5, OR51G2, OR52E4, OR10A3, OR51A4, OR2AE1, OR9A2, OR5D13, OR5AC2, OR56B1, OR4X2, OR51S1, OR6Y1, OR10A7, OR10A6, OR5AK2, OR11H12, OR4S1, OR12D2, OR2M5, OR8H1, OR10R2, OR10G8, OR52H1, OR5A2, OR6N2, OR51A2, OR2Z1, OR14J1, OR4X1, OR4D2, OR4K1, OR11H1, OR12D3
